Paper: PMC3502486
Gene lists read by software from the paper's tables and supplementary files (Rummagene). Names were converted to human gene symbols, whatever the organism studied; row order is not kept.

Column: pone.0049284.s009.docx-0-Kinase_2
Caption: kinome inhibition map is illustrated in Figure 16. The data are also given in **Table S1**  Kinase profiling data. (DOCX)  Click here for additional data file
Genes (25): CAMKK1, HIPK1, HIPK3, HIPK4, MAP2K1, MAP2K2, MAP3K2, MAP3K3, MAP3K5, MAP4K5, MAPK1, MAPK3, MAPK8, MINK1, NEK2, NEK7, PAK3, PBK, PLK1, SRPK1, SRPK2, SRPK3, STK10, STK24, TBK1

Column: pone.0049284.s009.docx-0-Kinase_3
Caption: kinome inhibition map is illustrated in Figure 16. The data are also given in **Table S1**  Kinase profiling data. (DOCX)  Click here for additional data file
Genes (32): ABL2, AXL, CSK, DDR2, EIF2AK2, EPHA1, EPHA2, EPHA3, EPHA4, EPHB1, EPHB2, EPHB3, EPHB4, ERBB2, ERBB4, FER, FES, FGFR3, IGF1R, INSRR, JAK2, MET, MST1, MST1R, MUSK, NEK6, PAK4, PTK2, STK26, TAOK1, TAOK2, TYRO3

Column: pone.0049284.s009.docx-0-Kinase_4
Caption: kinome inhibition map is illustrated in Figure 16. The data are also given in **Table S1**  Kinase profiling data. (DOCX)  Click here for additional data file
Genes (27): ACVR1, ACVR1B, BLK, BMX, BTK, CSF1R, FGR, FLT3, HCK, IRAK2, IRAK4, ITK, LCK, NTRK1, NTRK2, NTRK3, PDGFRA, PDGFRB, PTK6, RET, RIPK2, ROR2, SYK, TEK, TGFBR2, TXK, ZAP70

Column: pone.0049284.s001.docx-0-Family
Caption: rapid analysis (see Figure 4 and Figure 5). According to the detailed analysis (see **Text S1**)  Urea-derivatives kinases complexes used to generate field templates. (DOCX)  Click here for additional data file
Genes (10): CHEK2, DMPK, INSR, KDR, MET, PDK1, PLK1, PTK2, SRC, ZHX2

Column: pone.0049284.s001.docx-0-Subfam
Genes (12): CDK2, CDK8, CHEK1, CHEK2, INSR, KDR, MAPK8, MET, PDK1, PLK1, PTK2, ZHX2
